Paper: PMC8325313
Source: Rummagene, which extracts columns of genes from supplementary tables. Genes are given as human symbols even where the study used another organism, and not in the table's order.

Column: 12967_2021_3012_MOESM4_ESM.xlsx-Sheet1-ligands
Caption: tyrosine kinases (RTKs) which hold dozens of ligands such as VEGF, PDGFs and FGFs [**4**]  Additional file 4: TGF-beta pathway, Hedgehog pathway and RTKs ligands list
Genes (115): AGRN, ALKAL1, ALKAL2, AMH, ANGPT1, ANGPT2, ANGPT4, ANGPTL1, AREG, ARTN, BDNF, BMP10, BMP15, BMP2, BMP4, BMP5, BMP6, BMP7, BMP8A, BMP8B, BTC, COL10A1, COL1A1, COL1A2, COL2A1, COL3A1, COL4A1, COL4A2, COL4A3, COL4A4, COL4A5, COL4A6, CSF1, DHH, EFNA1, EFNA2, EFNA3, EFNA4, EFNA5, EFNB1, EFNB2, EFNB3, EGF, EPGN, EREG, FGF1, FGF10, FGF11, FGF12, FGF13, FGF14, FGF16, FGF17, FGF18, FGF19, FGF2, FGF20, FGF21, FGF22, FGF23, FGF3, FGF4, FGF5, FGF6, FGF7, FGF8, FGF9, FLT3LG, GAS6, GDF1, GDF10, GDF11, GDF15, GDF2, GDF3, GDF5, GDF6, GDF7, GDF9, GDNF, HBEGF, HGF, IGF1, IGF2, IHH, IL34, INHBA, INHBB, INS, KITLG, MST1, MSTN, NGF, NODAL, NRTN, NTF3, NTF4, PDGFA, PDGFB, PDGFC, PDGFD, PGF, PROS1, PSPN, SHH, TGFA, TGFB1, TGFB2, TGFB3, VEGFB, VEGFC, VEGFD, WNT1, WNT3A, WNT5A
